Gene lists read by software from the paper's tables and supplementary files (Rummagene). Names were converted to human gene symbols, whatever the organism studied; row order is not kept.

Genes (5): GAPDH, MAP2K1, MYC, PNMA1, SNAP25
Column: Table1.xls-Sheet2-Target_Name

Genes (852): AACS, ABAT, ABCA5, ABCC8, ACADSB, ACOT9, ACSL5, ACTL6B, ACYP1, ADA, ADAM22, ADAMDEC1, ADAMTS4, ADCY1, ADCY2, ADCY7, ADCYAP1, ADD2, ADGRB3, ADGRG6, ADRA2A, AEN, AGBL4, AGPAT5, AHNAK, AIF1, AJUBA, AKAIN1, AKR1C3, AKT3, ALDH1A3, ALDH2, ALOX5AP, ALPK1, AMPH, ANK1, ANKRD6, ANKRD65, ANO4, ANXA1, ANXA3, ANXA4, AP3B2, APLP1, ARAP2, ARHGAP31, ARHGEF7, ARID5B, ARK2C, ASCL1, ASF1B, ASPHD1, ASRGL1, ASXL3, ATCAY, ATF7IP2, ATL1, ATOH7, ATP8A2, ATP8B4, ATXN1, B3GALT5, BAALC, BACE2, BATF, BCAT1, BDH2, BEND5, BEST3, BEX1, BID, BIN2, BIRC3, BLVRA, BMP8A, BMPR1B, BRINP1, BRSK2, BSN, C14orf132, C1QL1, C1R, C1S, C21orf58, C3AR1, C8orf88, CA8, CAB39L, CABP7, CACNA1A, CACNA2D1, CADM2, CADPS, CALHM6, CAMK1D, CAMK2B, CAMK2N2, CARD16, CASP1, CASP4, CAV2, CBFA2T2, CBX6, CCDC152, CCDC178, CCDC69, CCDC85B, CCDC88C, CCDC9B, CCK, CCL19, CCL2, CCL5, CCL8, CCND1, CCNE2, CCP110, CCR2, CD163, CD163L1, CD19, CD2, CD38, CD3D, CD3G, CD48, CD52, CD53, CD59, CD69, CD84, CD86, CD8A, CD9, CDH2, CDK5R1, CDK6, CDKN2C, CEBPA, CECR2, CELF4, CELF5, CELSR3, CENPK, CEP41, CES1, CFI, CHD7, CHGA, CHGB, CHI3L1, CHN2, CHPT1, CHRNA9, CHST1, CIT, CLDN23, CLEC10A, CLEC2B, CLEC4A, CLEC7A, CLIP3, CLIP4, CLN5, CLSTN1, CLSTN2, CMIP, CNR1, CNTLN, CNTNAP1, CNTNAP2, COL22A1, COL6A5, COQ10A, COTL1, COXFA4L3, CPE, CPLX1, CPLX2, CPT1C, CRACDL, CREG1, CRIM1, CRMP1, CSF2RA, CSF2RB, CST7, CSTA, CTSC, CTSL, CTSZ, CUEDC1, CXCL10, CXCL11, CXCL13, CXCR2, CXCR6, CYBB, CYRIA, CYTIP, DAND5, DCX, DDC, DEF6, DENND1B, DEPDC1B, DGKB, DISP2, DKK2, DLK1, DLL3, DLX6, DMRTA2, DNAJC6, DNER, DPP10, DPT, DPYSL3, DPYSL5, DRD2, DSC2, DUSP26, DUSP5, DYNC2I2, E2F2, E2F7, EBF2, EEIG2, EFNA1, EFNA4, EFNB3, ELAVL2, ELAVL3, ELAVL4, ELF1, ELOVL2, ELOVL7, EMB, EMP1, ENTPD2, EPB41, EPB41L2, EPB41L3, EPHA7, EPHB1, EPSTI1, ERFE, ERICH3, ESPL1, ETFA, ETHE1, EVI2A, FAH, FAM13C, FAM161B, FAM171B, FANCA, FAT3, FBLN7, FBXL16, FBXO43, FBXO6, FCER1G, FCGR1A, FCGR2A, FCRL3, FCRL5, FCRLB, FDCSP, FGD6, FGF12, FILIP1L, FMN2, FOXC1, FOXG1, FOXO6, FOXRED2, FPR1, FRAS1, FRK, FRMD3, FRRS1L, FSD1L, FUT9, FYB1, FYN, GABBR1, GABRB3, GABRQ, GAD1, GAD2, GADD45G, GALNT16, GAS2, GAS2L3, GBP2, GBP4, GBP5, GDAP1, GDI1, GHRH, GIMAP1, GIMAP1-GIMAP5, GIMAP2, GIMAP4, GIMAP6, GIMAP7, GKAP1, GLIPR1, GNAO1, GNG4, GPR137C, GPR171, GPR18, GPR183, GPR6, GPR65, GPRIN1, GPSM2, GPX8, GRAMD1B, GRIK3, GRM8, GRP, GSTK1, GTPBP4, GTSE1, GZMB, GZMH, GZMK, H2AJ, H2AX, HAMP, HAVCR2, HCK, HCLS1, HCN3, HCST, HDDC2, HELLS, HES6, HLA-DPB1, HLA-DQA1, HMGN2, HMMR, HNMT, HOMER3, HOOK1, HOXD10, HOXD3, HOXD8, HP1BP3, HS3ST3B1, HSBP1L1, ICA1L, ICAM3, ICOS, ID4, IDH1, IDO1, IFI16, IFIH1, IFITM1, IFITM2, IFITM3, IGF2BP2, IGFBPL1, IKZF1, IKZF3, IL10RA, IL13RA1, IL15, IL18, IL18R1, IL1R1, IL1R2, IL1RAP, IL20RA, IL21R, IL2RG, IL32, IL4I1, IL7R, IMP4, INA, INHBE, INKA2, INSM1, INSM2, ISG20, ISL1, ITGAL, ITGB2, ITGB7, ITK, ITPR1, JAG2, JAKMIP2, JAM3, JAML, JCHAIN, KCNA1, KCNB1, KCNB2, KCNC1, KCNH5, KCNJ6, KCNK10, KCNK17, KCNK3, KCNMB2, KDELR3, KHDRBS3, KIAA0408, KIF13A, KIF16B, KIF18B, KIF1A, KIF1C, KIF5A, KIF5C, KLHDC8A, KLHL14, KLHL29, KLHL3, KLHL5, KLRC4, KLRC4-KLRK1, KMO, KSR2, KYNU, L1CAM, LACTB, LAMB3, LAP3, LATS2, LAX1, LDLR, LGALS2, LGALS3, LHFPL4, LHX2, LILRB2, LILRB3, LMO2, LOC728392, LONRF2, LPAR6, LRFN5, LRRK1, LXN, LY96, LYAR, LYPD1, MAML3, MANEAL, MAP1B, MAP2, MAP3K8, MAP4K1, MAP6, MAPT, MAST1, MBIP, MCEE, MCF2L, MCOLN2, MDFIC, ME1, MEST, MGAT5B, MICA, MILR1, MLKL, MMP7, MNDA, MOAP1, MOCOS, MOK, MPHOSPH9, MR1, MRAP2, MS4A1, MS4A4A, MS4A6A, MTCL1, MTURN, MYBL1, MYC, MYCL, MYEF2, MYO3A, MYT1, MZB1, NABP1, NALF1, NANOS1, NCAM1, NCAPD3, NCF2, NEB, NELL1, NEURL1B, NEUROD1, NEXMIF, NFASC, NGB, NHLH1, NHLH2, NIFK, NIP7, NIT2, NKX2-1, NLGN1, NLRP3, NOL4, NOVA1, NPDC1, NPEPL1, NPM2, NPTX1, NPTXR, NR0B2, NR3C2, NRCAM, NRSN1, NRTN, NRXN1, NTF3, NUAK1, NXT2, ODR4, OGDHL, OLFM1, OLR1, OMD, ONECUT2, OR51I1, OTULINL, OXNAD1, P2RY12, PACSIN3, PAK5, PAM, PAX5, PBX3, PCBP3, PCDH9, PCLO, PCSK1, PCSK2, PDGFRA, PDZD4, PEG10, PELI2, PFKFB2, PGBD5, PGF, PHF11, PHF21B, PHYHIPL, PIDD1, PIK3CG, PITX1, PLA2G4A, PLBD1, PLD1, PLEKHH1, PM20D2, PNMA1, PNMA2, POLE, POU2F3, POU3F2, POU4F1, PPIC, PPM1E, PPP1R17, PPP1R3D, PRAME, PRCP, PRDM1, PROSER2, PRUNE2, PSD3, PSIP1, PSRC1, PSTPIP2, PTGER2, PTPN14, PTPRC, PTPRCAP, PTPRD, PTPRN, PTPRN2, PTTG1, PYHIN1, QSOX2, RAB26, RAB27B, RAB32, RAB3B, RAB3C, RAB9B, RAC2, RACGAP1, RAI1, RALGPS1, RAP1GAP2, RAP2B, RARRES1, RASAL3, RASD1, RASSF2, RASSF4, RBP5, REL, REST, RET, REV3L, RFX2, RGS13, RGS17, RGS7, RHBDL3, RHOH, RIMBP2, RIMKLA, RIMS2, RIPPLY2, RIPPLY3, RNASE6, RNASET2, RNF175, RNF182, RNF217, RPS6KA5, RTN1, RTN2, RUNDC3A, RUNX1T1, RUNX2, S100A4, S100A8, S100A9, S100P, SALL1, SALL3, SAMD3, SAMD9L, SAMSN1, SCD5, SCG2, SCG3, SCGB1D1, SCGN, SCN3A, SCN3B, SCN8A, SCO2, SCRIB, SEC11C, SELENOM, SEMA6D, SEPTIN1, SERPINB6, SERPINB9, SETBP1, SEZ6, SEZ6L, SEZ6L2, SFT2D1, SGSM2, SH2D1A, SH3GL2, SHC2, SHD, SHISA2, SHOX2, SIT1, SIX1, SIX3, SIX6, SLA, SLAMF8, SLC12A8, SLC17A6, SLC22A17, SLC25A18, SLC25A29, SLC25A43, SLC35D3, SLC35G2, SLC36A4, SLC38A3, SLC5A6, SLC6A20, SLC6A3, SLC7A14, SLC7A9, SLCO5A1, SLF1, SLFN5, SLIT1, SMAD3, SMAD9, SMC2, SMPD3, SNAP23, SNAP25, SNAP91, SOBP, SOWAHA, SOX1, SP100, SP110, SPART, SPATA13, SPIN4, SPIRE2, SPOCK1, SQOR, SRGN, SRRM4, SSPN, ST18, ST6GAL2, ST8SIA3, ST8SIA5, STEAP1, STEAP2, STK32A, STK39, STMN2, STMN3, STX1A, STXBP1, STXBP5L, SULT4A1, SV2A, SVIP, SVOP, SYCP2L, SYNJ1, SYT1, SYT13, SYT14, SYT4, SYTL4, TAF4B, TAGLN3, TBX1, TBXT, TCEAL3, TCERG1L, TCF19, TENM3, TEX15, TFEC, TGIF2, THEMIS, TIAM1, TIGAR, TIMELESS, TLCD2, TLR1, TLR2, TLR3, TLR8, TM4SF1, TMC6, TMED8, TMEM139, TMEM145, TMEM150C, TMEM156, TMEM178B, TMEM37, TMEM61, TMEM63C, TMEM71, TMTC1, TNFAIP3, TNFRSF10B, TNFRSF17, TNFRSF21, TNFSF10, TNFSF13B, TNFSF8, TOP2A, TOP6BL, TOX, TOX3, TPBGL, TPD52L1, TRADD, TRAF3IP3, TRAT1, TREM2, TRIM22, TRIM34, TRIM46, TRIM5, TRIM9, TRMT5, TRMT9B, TRPM8, TSPO, TTC6, TTC7B, TTLL7, TUNAR, TXNDC16, TYMP, UBR7, UCHL1, UHRF1, UNC13A, UNC5A, UNC79, UNC80, USP11, VAMP5, VAMP8, VAT1L, VAV1, VAV2, VCAM1, VDR, VNN1, VSNL1, VSTM2A, WDR17, WDR54, WDR90, WT1, WWTR1, XAF1, XYLT1, YAP1, YBX3, ZBED2, ZBTB21, ZDBF2, ZDHHC15, ZDHHC22, ZIC2, ZMAT4, ZNF367, ZNF711, ZNF721, ZSWIM5
Column: Table3.xlsx-diff-id

Genes (152): ACOT9, ACTL6B, ADAM22, ADCY1, ADCYAP1, AJUBA, AMPH, ANK1, ANXA1, AP3B2, ASCL1, ASF1B, ASPHD1, ASXL3, ATCAY, ATL1, BCOR, C14orf132, CACNA1A, CADPS, CAMK2B, CAMK2N2, CBFA2T2, CCP110, CDKN2C, CELF4, CELSR3, CHD7, CHGA, CHGB, CLSTN2, CNTNAP2, COQ10A, COXFA4L3, CPE, DCX, DEPDC1B, DNAJC6, DPYSL5, DUSP26, DYNC2I2, E2F7, ELAVL3, ELAVL4, ELF1, ESPL1, FBXO22, FMN2, GAD1, GDAP1, GDI1, GPR137C, GRP, H2AZ2, HELLS, HMGN2, HOMER3, ID4, IL13RA1, IL1RAP, INA, INSM1, ISL1, KCNC1, KCNMB2, KIAA0408, KIF5C, KLHL5, L1CAM, LACTB, LHFPL4, LRFN5, MAP1B, MAP6, ME1, MEST, MTCL1, MYBL1, MYL12A, MYT1, NALF1, NCAM1, NEURL1B, NEXMIF, NFASC, NOL4, NRSN1, NRXN1, ONECUT2, PCLO, PCSK1, PCSK2, PHYHIPL, PLBD1, PLD1, PNMA1, PNMA2, PPIC, PPM1E, PSRC1, PTPRN2, RAB27B, RAB3B, REST, RFX2, RGS7, RIMKLA, RIMS2, RIPPLY2, RIPPLY3, RNASET2, RPS6KA5, RTN1, RUNDC3A, RUNX1T1, SARM1, SCG3, SEZ6L, SFT2D1, SH3GL2, SIX3, SLC12A8, SLFN5, SMAD3, SNAP25, SNAP91, SOBP, SOWAHA, SRRM4, ST18, STXBP5L, TAGLN3, TMC6, TMED8, TMEM145, TMEM178B, TNFRSF10B, TNFRSF21, TNFSF10, TOX, TRIM9, TRMT5, TSLIG3A, TTLL5, UHRF1, UNC80, WDR17, WDR90, YAP1, ZDHHC15, ZDHHC22, ZIC2
Column: Table4.xlsx-hubGenes_MMred-ABCC8

Paper: PMC11486671
